Paper: PMC8966188
Gene lists read by software from the paper's tables and supplementary files (Rummagene). Names were converted to human gene symbols, whatever the organism studied; row order is not kept.

Column: 12915_2022_1269_MOESM15_ESM.xlsx-Sheet1-Table_S20_Summary_of_shared_TSG_identified_in_this_study_and_previous_studies
Caption: human, and mouse species [77–81], including MYL3, TNNI3, MUC5AC, MGP, and SCGB3A2 (Additional file **15**)  Additional file 15: Table S20. Summary of shared TSG identified in this study and previous studies
Genes (11): CBLN3, CNP, GPX3, HP, MGP, MUC5AC, MYL3, PLA2G2C, SCGB3A2, TNNI3, TTR

Column: 12915_2022_1269_MOESM9_ESM.xlsx-Table_S13-Unnamed_2
Caption: the selected β value can effectively establish a scale-free network (Additional file 8: Fig. S**9**)  Additional file 9: Table S9. The identified functional modules using dynamic cutting method. Table S10. Tissue-specific modules detection and hub genes screening. Table S11. Tissue-specific module gene function annotation (Top10). Table S12. The intramodular connectivity for con-expression analysis calculated for each gene. Table S13. The identified Hub gene in tissue-specific module (Top5%)
Genes (214): AADAT, ABCF2, ACADL, ACADM, ACBD4, AFAP1L2, AK4, ALDH4A1, ALDH6A1, ALDOC, ANKRD40, AP3M2, APLP1, ATP1B2, ATP6V1B2, B3GALT2, B4GALT3, BBS1, BBS7, BBX, BCKDK, BIN1, BRD1, CA11, CADM4, CALCRL, CAPS, CARNMT1, CCL2, CDK5RAP2, CEMIP2, CEP43, CFI, CHN1, CHN2, CLASP2, CLIP2, CLPB, CLTRN, COIL, COL5A1, CPQ, CRTAP, CRYZ, CUL1, CYB5D2, DAB2, DDX20, DENND1A, DHRS7, DUSP15, EHHADH, EID2, ELMO1, ENO3, EPB41L5, EPDR1, ERO1B, ETNK2, FAM149A, FANCF, FANCL, FASTKD2, FAXC, FCGR3A, FEM1A, FEZ1, FLYWCH1, GATA2, GATM, GBE1, GCH1, GDF11, GIN1, GPC4, GPHRA, GPM6A, GPNMB, GYS1, HACL1, HAUS6, HS3ST1, HSD17B11, HSPA13, HYLS1, ICA1, ICAM1, IFT52, IFT54, IL10RA, INTS6, KEAP1, KIZ, KNSTRN, LIG3, LIN37, LMBR1, LRATD1, LRP11, LRP12, LYAR, LYSMD2, LYZ, MCRIP2, MLLT11, MSTO1, MT1A, MTA3, MTIF3, MTURN, NCKIPSD, NCOA7, NEDD4L, NKIRAS1, NSF, NSG1, NUFIP1, NUP42, NUP62, NVL, PARVB, PC, PCK2, PCP4, PDCD11, PDE7A, PIAS2, PKNOX1, PKP4, PLA2G7, PLEKHB1, PLEKHB2, PLPP7, PM20D1, POMT2, PPM1G, PPP1R1A, PPP2R5B, PRELP, PROCA1, PRSS23, PSME4, PTER, QPRT, RAB3IL1, RAB40B, RABEPK, RANBP9, RB1CC1, REEP6, REV1, RNF113A, RNF25, RNF6, RRP1B, RTN2, RUVBL1, SAMD4A, SAP130, SC5D, SCD5, SDAD1, SHMT1, SIRAL2, SLC12A2, SLC16A11, SLC16A5, SLC30A4, SLC7A7, SLCO2A1, SMARCA1, SMCR8, SMKR1, SNAI1, SNAI2, SNTA1, SPATA20, ST6GAL1, STXBP1, SYT11, TBC1D12, TCAP, TEX30, THAP7, THAP8, TMCC3, TMEM117, TMEM38A, TMLHE, TP53INP2, TPGS2, TRIM24, TRIM37, TTYH2, VAMP1, VAMP2, VRK3, WBP11, WDR48, WFDC3, XPO5, YPEL1, ZBTB45, ZC3H3, ZC3H8, ZCCHC18, ZNF18, ZNF358, ZNF428, ZNF451, ZNF584, ZNF623, ZNF783, ZSWIM7

Column: 12915_2022_1269_MOESM11_ESM.xlsx-Table_S14-Unnamed_1
Caption: and 355 genes in the pink module. For the dark green module, we identified **11**  Additional file 11: Table S14. Tissue-specific module transcription factor analysis. Table S15. Cross-species conservation of HKGs, TSGs, HUBGs and full genes set. Table S16. The expression level of cattle full genes set, HKGs, TSGs and HUBGs in mammals. Table S17. Identification of DEGs between beef and dairy cattle. Table S18. Functional annotation (for Top10) and pathway enrichment (for Top10) analysis of DEGs identified in six tissues between beef and dairy cattle
Genes (16): CEBPB, EP300, FOXA2, GLIS1, HCFC1, HDAC2, HNF4A, HNF4G, JUND, KLF3, NFKB1, PBX3, SP4, SREBF1, SREBF2, ZEB1

Column: 12915_2022_1269_MOESM13_ESM.xlsx-Sheet1-Table_S19_RT-qPCR_primer_sequences_of_TSGs_in_the_current_study
Caption: primers using the Primer Premier 5 for all genes were presented in (Additional file **13**)  Additional file 13: Table S19. RT-qPCR primer sequences of TSGs in the current study
Genes (13): ALDOA, CA9, CYP4V2, ENC1, ETNK2, GAPDH, HSD17B11, HSPB7, KRT18, MUC5AC, NSMF, SC5D, VSTM2L
